Source: Rummagene, which extracts columns of genes from supplementary tables. Genes are given as human symbols even where the study used another organism, and not in the table's order.

Genes (902): ZNRF4 CDC16 TLCD4 ELOB GAL3ST3 TLCD4-RWDD3 RAD9A ULK4 CTAGE1 C12orf43 NPAS4 DTNB NKX2-1 CATSPERB IL17F HSD3B2 POLD4 BPIFB3 HCST COL10A1 RASL11A SH2B2 FBLN2 IFT25 KL LAMA1 MRPL13 SBDS CELA2A SLC13A2 TMEM168 RLBP1 PTPRCAP CARD9 CCDC110 CFAP90 SMUG1 KRT85 TTLL8 AKR7A2 TMEM218 TAS2R1 CDNF SLC5A12 C20orf96 RIOX1 MYB TMPRSS11D RHBG NUBP1 APBB1 TAF9 MICAL3 SMCO1 RGS7 C1orf116 YME1L1 TNIP1 PCDHB15 PHLDB1 TBC1D10C MTRF1L USP5 EMP1 RUFY4 P2RY11 CRYM ZNF385C ADRA1B CTRB2 NFKBIL1 TBX20 GZF1 RNASE2 ECEL1 PRKCD ACADL PRPH2 WSB1 TSN MAPK12 XCR1 CENPV PHF14 HDAC9 KRT1 MGAT4A FCRLA TMX1 SLC6A20 AUH ART3 SUPT4H1 SLC2A9 EIF4B FANCF TBC1D21 ZNF556 SRRM2 SLC22A6 CADM1 RESF1 LRP10 COQ10B UBL7 DNMT3A WDR11 TLX1 NDUFA11 SELENOV SEMA4D CR2 ZNHIT2 NEK2 FXR1 CREBZF ELL MRPS11 PIK3R2 MRTFB COPZ1 GLRX5 SLC35F4 SYCP2L NCOR1 FFAR4 ICAM5 ZNF76 MUC17 CDH8 GGT1 PLEK NMNAT1 FAM151A TEX36 STEAP2 NRP2 EDEM1 SNX29 CASZ1 PMP22 GRK2 PPA2 KDM2A CNTN1 MYRFL SUMF1 FAM220A KIF20B NUDT7 BDH1 ABHD4 EDC3 CXADR BANF1 GPX3 UPK2 LCA5 MAD1L1 SNX18 ADD2 ATF7IP EXPH5 SYTL2 PSG4 DOT1L DOK7 FAM110D OR5AN1 FIZ1 CATSPER1 SERPINA6 GAREM1 TMEM74B AHI1 NT5DC1 ZNRD2 DGKQ KBTBD2 TTLL12 GPER1 CDCA3 POLE PPP2R5B GADD45A ADCY7 METTL14 ZFAND2A SP3 AK8 TEX55 PPP1R13L STK24 TTC13 PGM1 TAB2 CCR9 BPIFB4 TMEM202 LAX1 RANBP3 KRT7 RIPOR3 FTH1 MTNR1A SMIM2 SYNPO2 PXT1 RTP5 CTTNBP2 GCLM PPM1B CPNE2 NT5C3B SAMTOR TNN ZNF138 LILRA1 IRAK3 CATSPERD METTL21A NDUFAF4 SLA2 CROCC MTCL1 GPSM1 IFFO2 MAP3K7 C3orf38 OR2Y1 AGPAT2 LRRC18 PACS1 SEC24D CCDC172 S100A12 CHAMP1 POTEC CBFA2T2 GNG7 VPS51 SLC26A1 FCRLB BBS9 TSPO AQP12B PCP4 ABR IVD S100A8 MYL9 METTL4 OASL MSRB3 LMNA NDEL1 ITGB3BP CHPT1 MRTO4 ZBTB20 DCUN1D1 GRID2 SUV39H2 LEUTX ZNF726 ITPKB BTNL2 ATP1A2 ARID3B PLAAT3 DEFB128 AMZ1 GTF2A1L SACS CNDP2 DHX40 C8orf58 DPF1 CASKIN2 B4GALNT4 EML2 RBP4 OR5A1 SHPK ZNF654 MEFV NFKBID CARNS1 MDGA1 XKR5 S1PR2 EID2 DCLK1 LAMA3 PMS1 TCF21 PLCXD2 KLHL11 WASHC4 FAM43A PATE1 DAPK1 DNLZ SLC2A11 ZNF189 RAB2A ADAMTSL2 DUSP11 CBFA2T3 ATP6V1C1 EPRS1 FBXO40 COL12A1 CDK2 FAM227B LRGUK EIF3E CERS1 NUP54 HSPE1-MOB4 STK36 MYO5A OR51I2 ZNF429 LPIN1 ICAM1 ARL2 SHISAL2A ARRB2 SLC9D1 NAPB RNF103 RBAK TSLIG2 COG3 AGT NLRP8 GNG4 DHRS4L2 METTL9 TBX15 NAT16 ACSM6 MYOZ3 TRIO RFT1 KRTDAP UBE3A NOPCHAP1 RFX1 SMARCE1 ATP6V1G2 NOTCH4 PPAN-P2RY11 BCAR3 TNRC6B TYR CGB8 RBM4B SSH3 COL20A1 RASSF2 TTLL9 NXT1 PAFAH2 CATSPER3 ZBTB8A H2BC12 SPTBN4 SLC52A1 SLC25A12 IL26 SPATA6L IGF2BP1 USP6NL ARV1 NTNG2 ACER3 HSD11B1 TBC1D1 PIGL CLCF1 ADRA1D C19orf73 LILRA2 TMEM178B NEO1 PERP SLC41A2 BPIFB6 ITPRIPL2 SCYL1 TAF11 RBSN ANKS6 CHKA GPR146 GDF1 ATP2B4 SLC9A2 ADSS2 SIGLEC15 ZFPL1 TCN2 LTBP2 KLHL10 MUC12 CHLSN C5orf47 C2orf78 TEKT1 TRIQK KRT24 ZNF483 PAXIP1 TSPAN17 RAB5IF C1QTNF5 SLC38A6 ZNF213 HEATR1 STK33 FGF18 TBPL1 BARX1 MYBL2 CNOT1 USP48 VAMP4 PARP11 P2RX2 EXTL3 WARS2 FUT2 RBX1 CHST2 CELF3 ISL1 AFG2A BOLL SPACA9 EXTL1 RALGAPA1 WDR31 GP6 SERPINC1 HAT1 RECK NDC80 TREM1 S100A10 GPR63 DCUN1D2 PSEN2 NOD2 ZNF579 PXMP2 KLHL35 SLC20A2 GJA3 C11orf68 ANKK1 SEC16A CGGBP1 RCBTB1 ALDH1L2 BCL2L10 SCFD2 TMEM71 FBXO11 ITGB2 STRN3 COX7A2 MYF6 PCDHB5 GPN1 PRKAR1B NME1-NME2 LMNTD1 THSD4 CST11 LMO2 TRIM35 OR4D6 CRH HEATR4 FOCAD METAP1D AP3D1 GAK TFCP2L1 IL33R PRND CD5L CD9 WDR36 CABYR SNRPB2 CIMAP1D TACC2 KCTD17 OR51E2 CAMK2D RNF183 TREH NLRP11 BTNL3 TGIF2-RAB5IF HSP90AA1 WIPI2 CCAR2 CD320 GNA12 FAM89A SOCS6 TMEM250 MKS1 OR51A4 FOXK2 UBE4B CATSPER4 ZNF486 RIT2 ADRB2 DCP1B C14orf93 LMAN1 SERPINB1 TFEB EMSY EFCAB7 DYNLL2 PATE4 XPNPEP3 XPNPEP1 TMEM94 NAPSA DNAJC15 CYP2C18 INPPL1 LIMD1 GNG12 ADD1 WDR70 GLRA3 LUM RSPH1 MPP2 ALG6 NFS1 PHF20 GNB3 DEF6 PALM2AKAP2 SUPT7L IMPA2 CELA3A SNX15 SLFN5 SCGB1A1 SLC5A8 DEFB127 DPP9 RMDN1 OIT3 DDRGK1 LZTFL1 ATP1A3 PAX7 LRRIQ4 CTTN RAD50 FGD6 MYL1 RABEP1 PEX10 SLC4A1AP GPR25 RGS3 CRISP1 RBM12B TLL2 SLC14A1 LOC101060341 SLC31A1 OR5A2 CYLD POLR3E ATOSA EMC1 DCLRE1C NECTIN4 KRT222 PRKCE CDC40 HIGD1A CARS1 TMEM80 NDUFA7 CAPZB GRXCR1 SYNGR1 MOV10 SART1 TGIF2 CDHR2 YOD1 CACYBP DRD4 EBF2 CYP27C1 ATRN SLC38A2 CFAP96 NR1H2 LYVE1 DOCK8 SPNS3 RAI1 XPO6 PPP1CA TUFT1 CHMP3 LTBP3 USPL1 SNTG1 ATP6V1H TBL1XR1 LRCOL1 NELL1 HEPACAM2 MOB4 ZNF85 KLK13 ACOXL GALNT16 GPC1 RAP2A IL17RD SFRP1 TRIM55 KRT3 MRPL55 PRPF4 ZFP3 DLD RBM12 DEGS2 PI15 MASTL UCK2 HIPK1 TH RBM20 CRADD CTRB1 PGC HNRNPA1 ITGB1BP1 SOWAHB CTHRC1 ADAMTSL1 IRF2BP2 OPTC PHKB R3HCC1 KLRC2 EIF3G AKT1 MSLN SNAPC4 CCDC102A PTTG1IP MOK CXXC4 ASAH2 ST13 IL5 MICU2 SF3B2 BNC2 BTBD16 CLK3 SHISA4 SETD6 HOXD8 ANKS1A SNX27 DMKN SNRPE IFT38 INPP5E ACAP2 PAK5 APPL2 UBE2L6 SLC75A1 TRAPPC6B C20orf141 TMEM273 CFAP52 TNFSF13B STX2 CD86 LIN7C CDC50A PPAN LARP1B REM2 RER1 EEF1B2 WAC HCFC2 RC3H1 BIN3 CD226 PGD RRM2 WDR43 RBP7 S100A7A HEXA SLC6A1 DEPDC1B C9orf43 PEX12 ASAP2 ACSF3 STK38 PTEN GFPT1 NME1 WDR20 KCTD20 EPS8L2 LGALS8 KRT20 UMODL1 VPS50 FKBP9 PAX6 ARIH1 ENGASE UBE2J1 PROCR ADSS1 VMAC EIF4E ALDOB TYROBP HNF1A SEMA7A TMEM67 ATP2B2 FAM174A HDAC10 CUEDC1 SHLD1 TSEN54 GAS2 PCNA TIPE1 CARD18 PLA2G12B FNBP1 NR6A1 SLC44A3 CXCR5 RB1CC1 DHX37 NOP56 TMEM11 APOL3 TRIM9 HOXB9 TSGA10IP CRISPLD2 PFKFB2 BCL2L11 ACTN2 CAND1 MAJIN CRYBB3 ACTL8 NKAIN1 EDN3 KCNV1 CXCR4 CIBAR1 MKKS DEAF1 ATF7 CIMIP2C EDIL3 CUL3 HRK ACER1 CGB2 TAAR9 SPAG4 APOL4 GAPDHS LRRC34 SLC37A2 MYDGF RIMS2 NNT FGF7 SMTNL1 CASS4 MT1E CCDC121 MYH3 CEMIP EAF1 NDUFS7 CCDC186 ANGPTL6 NGDN MORF4L1 CDCA5 ZNF519 IARS2 ERMN CEP126 GDF3 CRIPT DLGAP3 PDE1A LZIC MAP2K3 RAB25 GNB5 STXBP5 MCM3 CBX8 NBEA DNAH5 ZNF254 SUZ12 H4C9 TMED8 ASAP1 OR51A2 RPS9 ZNF648 RPS6KA1 CDR2 ASPH IL18RAP ZBTB7C FMO1 PNN TCP11 TALDO1 OR10X1 KIAA2012 NEU2 OR4K14 CREB5 CPNE1 EPCIP ZNF80 CYRIB BRINP2 PHOX2B DLG1 CXXC5 TMEM14A ALMS1 SBSN CPNE3 VRK2 ZNF749 PTPRO LIN28A LTA ACOT7 STON2 USP44 TAGLN3 NECAB3 HSPA14 MTBP SCAND1 WWP1 TMEM126B SCARB1 MFRP GSAP DRAP1 JAKMIP1 NUDT6 PATE3 ABHD10 BUB1B EIF1AD PKP3 APBA1 SCUBE3 TPRKB CYP4V2
Column: 41598_2021_86263_MOESM2_ESM.xlsx-Table_S1_maineffect-GENE
Caption: This SNP is located on an intronic region of CPNE3 gene (see supplementary Figure **S1**)  Supplementary tables

Genes (762): FMNL1 SLC10A2 PHETA1 NEUROD6 ASIC5 RECK CEP70 FAM168B NOP56 SEC23IP DUSP16 B3GALT1 SEMA4D MT1A HNRNPA1 DBT DNAJC2 RIOX1 MTNR1A LUM ACAP2 FAM204A SHLD1 MGAT4B TADA1 FN1 CTNNBIP1 CCDC93 SKAP1 RAD52 ATF7IP KIF17 MGMT MRAP2 AGPAT2 TEX36 STRN4 PAQR9 PACSIN3 CXADR NRIP2 ARHGAP35 EFCAB13 SPATA19 TMEM74B OR4A16 GDF2 RRM1 TRIM37 SNRNP48 PTPN1 PRKD2 ABR SLC9D1 NCKAP1L CPA6 CENPV ZFAND5 ATG2A WNT3A MKX VSTM4 KIAA0408 SCARB1 CACNB2 FOXN4 SLC12A5 C22orf23 RAB7A GUSB GRINA CRYGB BIRC5 ZNF521 CEMIP STX18 NPBWR1 RWDD2A MAD1L1 LRGUK VEGFA EP300 TCTN2 CORIN THG1L RNF213 BMP1 PROP1 ACSL3 WDR25 NKX2-1 CDK8 RBP4 LRRC3 ASCL2 SCG2 FFAR2 UBR3 SLC14A1 PXMP4 INTU GTSF1 PCSK2 QSOX2 GH1 ACAD9 PRR23E SLC35F4 UTP18 RIGI FXYD6 CFAP92 XXYLT1 UBE2F ZFPL1 ACBD6 SH3BGR KRT8 LUZP2 KBTBD3 TRPC1 MYH3 C1QTNF5 FES SLFN14 PIGL PGBD2 TRPM2 ALG9 EID2 BABAM1 SNX2 MKKS NATD1 ANKK1 TOGARAM1 NKAPD1 INAFM2 ZNF556 NXPH3 AGPS RASSF3 FOXJ3 CCDC110 TFCP2L1 PDXP PPM1E SMUG1 PLEKHB2 ZBTB20 APRT MB WWP1 ZNF628 ARHGEF40 FGL1 OR2M7 NME1-NME2 SSR1 ZNF25 RALYL TMEM273 TNFRSF14 PHOSPHO2 BRCA2 BPIFB6 ITPKB ZDHHC24 CCDC9B KIF27 ASPH RPS25 STK33 HJURP CLCA2 TRAPPC14 TFEB OR6Y1 AK8 FABP2 IGSF5 FKRP OR4C15 CNOT2 LZIC TYK2 CTNNB1 RGSL1 MBIP LRRK1 CLEC14A SHISA3 ABCF3 TMF1 TBC1D1 GNPTAB GGT1 DOCK9 WDR43 DEFB129 MAPK11 SERPINB8 VRK2 ACTN3 ADARB1 SNX24 POLR3E LIAS OR56B4 NFKBIB SLA2 TTC24 MYDGF MRFAP1 OR2T33 IL6 MAP3K4 SFRP1 BCL2L10 ERN1 E2F5 ARID3B RNASEL PCNX2 ESYT3 MTR LGALS1 MYL1 ZBTB8A SLC25A19 OR1J2 KLHL28 SPZ1 CDR2 CCDC180 LYPD2 MDGA1 OBSCN ABI3BP PLXND1 RUBCNL BBS9 C11orf52 SCN3B EI24 OR51G2 GASK1A SGIP1 PIP4K2B MTPAP DOP1A BBS1 ZNF80 ALPK2 DKK1 HSF5 DYNLL2 CCR9 DRD2 SPTBN2 DDX20 COL12A1 CASP14 HEATR4 ACOXL SUSD5 CHMP1B IMPA2 POLR2F ARL5C RGS16 ROBO3 AVEN CFAP210 FAM110D CRISP2 CANX FFAR4 KLK1 CPNE3 VPS51 USPL1 PAK5 BLOC1S6 AKR7A2 RAD51C HNRNPK GORASP1 LCA5L BLTP3B GALK1 TBC1D9B LZTFL1 MFRP GNB5 ZNF117 OR2M4 MAP3K7 MAGEF1 HOXB6 KLHL38 IL19 ABHD3 DPP3 VGLL4 BMP8A KLHL32 ARF1 CRISP3 LRRCC1 GRHL2 FANCM XKR5 QNG1 NECTIN1 SMCO2 DNTTIP2 DLX3 DMKN FURIN SPACA9 CBX5 POLR2A KIF1A TNNT2 SPTSSA CNBD1 GPA33 FPR1 EBF1 NAPEPLD UNK OR52A1 OR4C46 PATJ TAS2R9 SELENOV HOXB7 GREB1L PGC FBXW7 ARNT2 GULP1 FMN2 NUGGC INKA2 FOLR1 INSIG2 C1orf35 KCNB1 TTLL9 KIAA2012 SGPP2 NMNAT1 ZDHHC11 PRPF39 SDHD ZNF844 VAT1L CLEC3A CCL8 IL5 ODF2L SERPINB1 RIOK2 GUCA2B MCTP2 SLC30A5 RAD50 USP48 SOX10 PHOX2A TSN MTNR1B H1-8 WDR72 MAML1 CC2D2B CRADD CCDC172 CELA2A DUSP11 SLIT1 ACER3 CCR6 MOB3A OR7A5 ADPRHL1 FAM217A UPK2 TTLL8 FOXK2 ABHD4 TMEM176A PAH ARL11 EP400 MT1E DENND2C SYNGR1 RAB11FIP3 CNST GPR149 PLEKHG7 PCM1 PRND ACADL TNFSF13B ZNF417 RBM4B CDC14A HOXB8 VDR NME2 ANKS6 TOM1 CNDP2 CLIP1 TMEM250 SH3GLB1 ESCO1 RIC3 C14orf93 MIS18BP1 ABHD2 DNAH5 KCND3 ADA FAM170B SUN1 CACNA2D1 DLAT CHRNA2 OR51E2 GRB2 MRM2 GPR15 SMC5 HIGD1A ADPRM PARP11 ALDOB CTTNBP2 SLC30A2 CASKIN2 KRTAP10-11 KIRREL1 PPP1R1A PAPOLA ADRA1D NEDD1 RPE PACSIN2 LPIN2 KRTDAP TRIP13 PPIF EDEM1 LIPG UBE4B CHST3 CHPT1 GKAP1 IL26 SELENBP1 TMEM106C HCN1 TPRKB SLC9A2 CTXN3 NXPH2 ADD2 NECAB3 EFCC1 FKBP15 CKS2 MTHFD2L GALNT15 MAPK12 ZNF33A ZNF92 ACTL6B TMEM235 GJC2 TMEM126B MBL2 ATP6V0A2 CCR2 SLC25A31 C20orf203 DEPDC4 PLAG1 FXYD6-FXYD2 BPIFB4 BCAS2 PRRT4 ST3GAL6 HOXB9 CXCL5 EML5 GPD1 TSEN54 TRIM33 CCDC174 GZMA BTNL9 ARLN MTFR1 FBXO39 RPS6KA1 KLHL24 AKT1 CSTPP1 GPR108 TATDN2 NLRP1 AQP4 YBX1 AP2B1 GRK3 ARMC10 NMT2 DCAF12 UNC5A SPATA7 OR2L2 TMEM94 PPIH POGZ H2BC1 GRIN3A IFI27L1 MTCH1 NKX2-2 SAMD12 HTR1A TMEM183A SCYL1 ACTR6 PAXX TSLP FDXACB1 CYP19A1 CAMTA1 CLEC6A THEM6 TRIM48 CLDN23 ZFR2 FBN2 OR4C12 TKTL2 ABCA12 RIMKLA GUCA1B CD69 EDC3 CDKAL1 OR1F1 INPPL1 CIROZ TAS2R7 SNRPD1 NME1 EEA1 PDE5A LTK NUDT7 SLC1A5 SUN3 ACAT1 WSB1 ZNF248 ARFGAP2 CHST12 CHRM3 AGT PTGS2 FASN OR7C1 NMT1 PRR21 GALNT1 OR2AG2 MUCL3 ZNF705A UNC13D CFAP90 EMB C4BPB GPR25 LEKR1 PRKAR1B ATOSA PTPN3 PPARA DIXDC1 GBA3 USP53 OPN5 CACTIN GPC1 PENK SYCP3 UBE2G1 LARP1B MAMDC2 LTC4S MYO5C NIN CLK3 CNOT1 SOHLH2 ZNHIT2 LRTM1 FAM220A NDRG3 MMP9 FKBP3 OR10H2 POLRMT PGPEP1L CRTAC1 CWC27 RIN2 H2AC1 STIM1 HMGB4 URAD DEFB121 HECW2 C1orf115 HIVEP1 ALDH1A3 PDLIM3 PPP2R5A SLC66A1 RNASE2 GNA12 PIH1D2 ZNRF4 EGLN3 PSMC2 ECI2 MBTD1 SMARCD1 PCP4 APLF SMIM3 HCN2 MALT1 DHRS7B MAPK8IP2 HS2ST1 CALD1 H3C3 RMDN1 OR5AN1 S1PR3 LCN6 ADSS1 TENT5C TEKT2 NSMAF CCR3 NKD1 ARHGAP20 EVC2 KRCC1 RALA RBP7 DNAH10 ATP6V1B2 WDR36 SKIC8 EMC1 TLX3 PPIG AKR7A3 F11 SMIM23 MYOZ3 CREB3L2 DCBLD2 CBFA2T2 SNTA1 PRR4 LDHAL6B TNFSF11 DCUN1D2 SLC22A2 NMNAT3 PEX12 MRTO4 CD84 APOL3 CYGB EXOC3L4 CCS C17orf100 APBB1 CDC20B CPLX1 H3-3B IBA57 ATP2B2 TTC12 OR2B2 CYP27C1 FBXO40 LHX3 KIF4B LSM11 RERE HNF4A ERV3-1 CX3CR1 APPBP2 DCUN1D1 KCNJ5 DNAH9 MTMR4 TRIO FAIM CKMT2 IL22RA2 TEX14 FMNL2 SDR42E1 UBE2J1 NEO1 KIF6 AK7 SPATA6L CHST2 RLBP1 FAH EXPH5 PRR23A NAT16 UPP2 ZNF486 DNAAF5 WDR20 ACKR2 SIVA1 FH HMGCS2 CUX2 DEGS2 TTLL11 DMP1 GET4 PDRG1 CTSG PSIP1 HORMAD2 H2AC16 CD5L MMEL1 AASDHPPT GALNT16
Column: 41598_2021_86263_MOESM2_ESM.xlsx-Table_S1_interaction-GENE
Caption: This SNP is located on an intronic region of CPNE3 gene (see supplementary Figure **S1**)  Supplementary tables

Paper: PMC7994849
